Paper: PMC6354442
Gene lists read by software from the paper's tables and supplementary files (Rummagene). Names were converted to human gene symbols, whatever the organism studied; row order is not kept.

Column: main.nxml--Unnamed_0
Caption: MA, USA, using 5 μl of RNA and the primers described in Table 1, **Table 2**  Genomic characterization of the quasispecies of the complete capsid coding region and part of 2A from vaccinated (n = 5) versus non-vaccinated patients (n = 8). Figures represent the average of all the patients, belonging to a group, for each fragment. Bold figures represent statistically significant differences (p < 0·05) between the non-vaccinated and vaccinated groups. F1 correspond to a non-coding region and F2 includes a very small coding region, hence amino acid-related cells are emptyNucleotideVAC-F2F3F4F5F6F7F8F9F10VAC+
Genes (8): ATP5PF, F10, F2, F3, F5, F7, F8, F9
